Paper: PMC7748153 (part 6 of 6)
Source: Rummagene, which extracts columns of genes from supplementary tables. Genes are given as human symbols even where the study used another organism, and not in the table's order.

Column: pone.0242773.s044.xlsx-s25_genelists_overlap-Sex_biased_splicing
Genes (388): ABCA2, ABCC5, ABR, ACACB, ACLY, ACOX1, ACSL5, ACSS2, ADAM19, ADAMTS9, ADAT1, ADCY2, ADD1, ADGRB2, ADGRG1, AFDN, AHCYL1, AKAP12, AMFR, ANGPTL2, ANOS1, AP3D1, APC2, ARF1, ARHGAP12, ARHGAP26, ARHGEF12, ARID1A, ARID1B, ATG13, ATP2A2, ATP2B2, ATP2B4, ATP8A1, ATP8A2, ATXN2, B4GALT2, BAZ2A, BBS2, BBS9, BCAN, BCL11A, BPTF, BRSK1, C6orf89, CACHD1, CACNA1I, CACNB1, CADM3, CALB2, CAMK1G, CAMK2G, CBL, CDH13, CDK16, CERK, CFAP43, CKB, CLMN, CLSTN3, CLTC, CNDP2, CNTNAP1, COPA, CPE, CST3, CSTPP1, CTNNA1, CTNND2, CTSA, CYFIP2, CYLD, DCAF1, DDR1, DDX5, DENND1B, DGKB, DHX8, DIP2A, DLG2, DMD, DMXL1, DOCK4, DOCK9, DPP10, DPP6, DPYSL2, DST, DTNA, DTNB, DYNC1H1, DZIP1, EFCAB11, EIF4G1, ELMO1, ELMO2, ELP1, EP400, EPB41L1, EPB41L3, EPHA7, ERBB3, ERC1, ERCC3, ERGIC3, EXOC7, FBLN7, FDXACB1, FIBP, FMN1, FMNL2, FNDC3A, FNDC3B, FNDC4, FOXJ3, FOXK2, FRMD4A, FRY, GABBR2, GALNT15, GBF1, GDA, GFAP, GIGYF2, GLG1, GPI, GTF2F1, GUCY1A2, GUK1, HADHA, HCFC1, HIF3A, HNRNPA2B1, HNRNPD, HNRNPDL, HP1BP3, HR, HUWE1, IFNGR2, IFRD1, IGSF1, INPP4A, IRAG1, ITGA1, KCNIP1, KCNJ3, KIDINS220, KIF1A, KIF1B, KIFBP, KMT2A, KMT2C, KNDC1, LAMA5, LARS1, LIMCH1, LMAN2, LMTK2, LPP, LRP1, LRPPRC, LY96, MACF1, MADD, MAGED1, MAN1A2, MAN2A1, MAN2A2, MAP4, MARF1, MAST1, MBP, MCF2L, MED12, MED13L, MICU1, MINK1, MPDZ, MPV17, MTA2, MTCH1, MTHFR, MTMR3, MTOR, MUS81, MYCBP2, MYH14, MYO18A, MYO7A, MYOF, NAA16, NAV1, NAV2, NCAM1, NCDN, NCOA1, NDRG3, NDRG4, NEDD4L, NEO1, NFASC, NFX1, NFYA, NLGN4X, NPC1, NPLOC4, NRXN3, NT5DC3, NTRK3, NUDT3, NUP214, OS9, OTUD5, PAK2, PAN2, PANK3, PAPOLA, PAQR6, PAQR8, PARP4, PATJ, PAXIP1, PCDH7, PCDHGC5, PDE4B, PDE4D, PDXK, PEDS1, PEG10, PER1, PEX3, PGM2, PHC3, PICALM, PIK3R4, PIP4K2A, PKP4, PLEKHM2, PLXNA1, POGZ, POLR2A, PPP2R5B, PRKAG2, PRMT2, PRPF8, PRRC2A, PSAP, PSMB2, PSMC4, PTK2, PTPRA, PTPRD, PTPRJ, PTPRM, PTPRN, PTPRS, PYGB, PYGM, QKI, QTMAN, R3HDM1, R3HDM2, RAB24, RAPGEF5, RASGRF1, RASL10B, RBM10, RC3H2, RELN, REPS1, REPS2, RGL1, RGS6, RNF130, ROBO1, ROS1, RRP12, RTL6, RUNX1T1, RYR1, RYR2, SASH1, SATB2, SCD5, SCHIP1, SCN1B, SCNM1, SCYL1, SELENOW, SERPINA3, SFSWAP, SFXN5, SGIP1, SGK1, SH3BGRL, SHC3, SHISA5, SIDT2, SIPA1L1, SLAIN1, SLC13A4, SLC1A2, SLC1A3, SLC20A1, SLC25A16, SLC25A18, SLC25A3, SLC4A3, SLC7A6, SLCO1A2, SNRNP200, SNX13, SORBS1, SORL1, SPEN, SPIN1, SPOCK2, SPTAN1, SPTBN1, SPTBN2, SRCAP, SRGN, SRPK2, SRRM2, SRSF5, STAB1, STOML2, SULF2, SYNE1, SYNJ1, SZT2, TACC1, TACC2, TAF6, TAOK2, TCF25, TCF4, TF, TFDP1, TFE3, TGFBRAP1, TLE4, TLN1, TLN2, TMEM132A, TMEM184B, TMEM209, TMEM25, TMEM255A, TMEM94, TNIK, TNR, TNRC6C, TNXB, TPX2, TRAPPC12, TRAPPC3, TRIM37, TRRAP, TSC22D1, TSPYL1, TTN, UBAC2, UBAP2, UBE3B, UBE3C, UBE4A, UBR4, UBR5, UCKL1, USP11, USP9X, UTRN, VAV3, VPS13A, WDR7, WSB2, XRCC1, YIPF3, YPEL1, YTHDC1, ZBED5, ZBTB16, ZBTB38, ZC3H7B, ZEB2, ZMYM2, ZNF638
